Source: Rummagene, which extracts columns of genes from supplementary tables. Genes are given as human symbols even where the study used another organism, and not in the table's order.

Genes (12): CCR1, CCR2, CCR3, CCR5, CXCR1, CXCR2, CXCR3, CXCR4, FPR1, FPR2, LTB4R, PTAFR
Column: 41423_2020_412_MOESM1_ESM.docx-0-Receptor
Caption: It is important to note that the contributions of BLT**1**  Supplementary Table 1

Paper: PMC7192912
